Paper: PMC4430910
Source: Rummagene, which extracts columns of genes from supplementary tables. Genes are given as human symbols even where the study used another organism, and not in the table's order.

Column: 12864_2015_1591_MOESM5_ESM.xlsx-common_genes_with_NRSE-Human_Accession
Genes (109): ELK1 AP3B2 TSPAN31 RASGRF1 CHD5 CACNA1H OBI1 AP1S1 LHX5 SSNA1 RDH8 TOLLIP SDS CHAT CDH4 CACNA2D2 VAV2 KNDC1 PASK TTI1 TRIM55 CHRNA2 PAK4 OGDHL CDC34 TAF5 SDSL PAFAH1B1 ARAF VSTM2L EBF1 SYT17 CTNNBL1 GRAMD1B MMP9 GRIN1 NAPSA VWC2L PTK2B KLHDC4 KCNC3 QSOX2 ASIC2 ANGPTL6 NEFM NUP133 NR2F1 USP20 UBTF GLT1D1 OLFM3 SUN2 BSG POU4F1 ELAVL4 MOB2 DECR1 ZCCHC14 MARCHF11 PLBD2 PIPOX MXRA8 ICMT FAM13C IL11 NCOA5 IFT20 GLRA1 POLRMT SLC4A1 BSX THOC5 NETO1 TNFAIP1 PCGF6 ITPK1 NIPSNAP1 ELMO1 LHX2 BRSK2 HES3 KCNH4 LHX3 SYT4 SERPINE1 ACOT7 MYBPC3 CYP27B1 ANAPC2 PUSL1 CACNA1A INTS11 NCCRP1 RIC8A HIC1 SLC35F4 TRPV4 HTR3B MTERF4 CDH22 FGF14 DLGAP4 MEF2D RNF126 SLC5A11 TMEM63C ARB2A NHEJ1 SCN3A

Column: 12864_2015_1591_MOESM2_ESM.xlsx-Hu_genes_w_12NRSEs-Ensembl_Accession
Genes (44): OBI1 EBF1 TMEM222 BDNF B4GAT1 GPR3 GRN ITGA2B MRPL11 MTMR14 LHFPL4 BRMS1 PCDH8 FCN3 DPP3 ZNF835 ALK POU4F1 CRH CD164L2 SMIM17 TRIM55 MAP3K6 ZDHHC24 ZFP28 SLC25A39 UBTF ZNF470 BBS1 RUNDC3A SETD5 NPAS4 GPATCH8 DNAJC5B SYTL1 SLC4A1 DKK2 RIN1 PELI3 SLC29A2 WASF2 ZNF71 FAM171A2 WDTC1

Column: 12864_2015_1591_MOESM2_ESM.xlsx-Hu_genes_w_12NRSEs-Gene_Name
Genes (43): FAM171A2 MRPL11 CD164L2 TRIM55 SLC29A2 RIN1 RUNDC3A LHFPL4 OBI1 GPATCH8 BBS1 ZFP28 POU4F1 GPR3 SYTL1 DPP3 SMIM17 BRMS1 FCN3 ZNF71 EBF1 SETD5 BDNF WDTC1 SLC25A39 ITGA2B GRN DKK2 SLC4A1 DNAJC5B MAP3K6 UBTF ALK PCDH8 WASF2 NPAS4 TMEM222 CRH ZNF470 MTMR14 ZNF835 ZDHHC24 PELI3
